Paper: PMC7053241
Gene lists read by software from the paper's tables and supplementary files (Rummagene). Names were converted to human gene symbols, whatever the organism studied; row order is not kept.

Column: MOL2-14-571.nxml--Unnamed_0
Caption: Filtering for matching proteins and genes in the combined transcriptome and proteome data yielded **1**  List of genes that were significantly differentially regulated between L428‐educated Mφ and DLBCL‐ and M‐CSF‐educated Mφ, respectively, at both the gene and the protein levelL428 vs. DLBCLALOX5APMRC1UPP1EPHX1HVCN1TTC39BIL1RNTKTPTGR1TCIRG1MAN2B1CPT1ASRML428 vs. M‐CSFALDH2STOMEML4GCAFUCA1
Genes (18): ALDH2, ALOX5AP, CPT1A, EML4, EPHX1, FUCA1, GCA, HVCN1, IL1RN, MAN2B1, MRC1, PTGR1, SRM, STOM, TCIRG1, TKT, TTC39B, UPP1
